Gene lists read by software from the paper's tables and supplementary files (Rummagene). Names were converted to human gene symbols, whatever the organism studied; row order is not kept.

Genes (36): ABCC2 ACKR3 ARHGEF26 ARMCX1 ATL1 CADM1 CAV2 CEMIP CERKL CXCL12 CYTL1 EDIL3 FBN2 GPX7 IER3 INHBA ITGA4 KLF12 MEST MMP3 NRCAM PI15 PLPP4 PRSS35 RALGPS2 REEP1 RGCC ROBO1 SEMA3A SEMA5A SPP1 SYNDIG1 TMEM132B VCAN WASF3 ZNF521
Column: v1.xml-Table_1-Gene

Genes (37): AKAP12 BDKRB2 CDCP1 COL14A1 CPA6 EFNB2 EREG ETV1 FAP FAR2 FGA FMN2 FRMD3 GPC6 GREM2 HSD17B2 IGF2 IL18 IL20RB MAP1A MGP PARP8 PDGFRA PDK4 PLAC8 PLXDC2 PTGS2 RALGAPA1 SCN3A SGCZ SGK1 SPRY4 TGM2 TMEM100 VAMP8 VGLL3 WFDC1
Column: v1.xml-Table_1-Gene_1

Paper: PMC2821952
